Gene lists read by software from the paper's tables and supplementary files (Rummagene). Names were converted to human gene symbols, whatever the organism studied; row order is not kept.

Genes (422): ABHD8, ABLIM3, ABT1, ACSF2, ACSM3, ADGRG1, AHNAK, ANKHD1-EIF4EBP3, ANKRD54, ANTXR1, ANXA2, APOBEC3C, APOE, AREG, ARHGAP23, ARHGEF1, ARHGEF35, ARID5B, ARL8A, ARMCX3, ASL, ASS1, B2M, BAG3, BAMBI, BBX, BCAT1, BEX1, BEX3, BMP3, BORCS7, C19orf12, C1S, C1orf141, C3orf62, C4orf46, C7, CALB2, CALCRL, CALD1, CAMK1, CASP4, CAV2, CAVIN1, CBR1, CCKBR, CD151, CD40, CD63, CDH11, CDK2, CDK5RAP2, CDKN1A, CDKN2D, CDO1, CHAC2, CHPF2, CILP, CITED2, CLDN15, CLIC1, CLU, COL1A2, COL4A1, COL4A2, COL4A3, COL6A1, COL6A3, CPNE3, CST3, CSTF2T, CTHRC1, CTNNAL1, CXXC5, CYP11A1, CYP39A1, CYP51A1, DAB2, DCAF11, DDIT4, DEXI, DHCR24, DLG5, DNAJB5, DNASE2, DPP7, DPYSL3, DPYSL4, DSE, DSP, DTNA, DUSP1, DYNLT3, E2F6, E2F7, EFHB, EIF4EBP2, ELF4, EML2, EML3, EMP3, ENO1, ENTPD6, ERAP1, FABP3, FADS2, FAM114A1, FBXO32, FBXW5, FDPS, FHL2, FKBP11, FLNA, FMNL3, FNDC4, FOXP2, FOXRED1, FRMD8, FSTL3, G0S2, GALM, GAPDH, GAS2L1, GATAD1, GDNF, GJA1, GPR161, GPR176, GPRC5B, GPX3, GRB14, GSTA1, GSTM2, GSTM4, GSTO1, GTF2IRD2B, H1-2, H2AJ, H2AZ1, H2BC21, H4C3, HACD1, HDAC5, HEBP1, HINFP, HLA-E, HMGN3, HS6ST1, HTRA1, HTRA3, ID4, IER3, IFI27, IFI27L2, IFIT5, IFITM3, IFRD2, IGFBP4, IGFBP5, IGFBP7, IL32, INAFM1, INSR, IRF2, ISG20L2, ITGA2, JCAD, JHY, JUNB, KCNH2, KCNK6, KLF10, KLF6, KLHL4, KRCC1, LAMA1, LDHB, LENG8, LGALS3, LGALS3BP, LIPH, LMCD1, LMTK1, LRRC58, LY6E, MAGED1, MAGED2, MAML2, MAN1B1, MAP1B, MAP1LC3A, MARCKS, MARCKSL1, MBNL2, MBOAT7, MDFIC, MED31, MED9, MFGE8, MMEL1, MPST, MR1, MRAP, MTHFD2, MTMR11, MYC, MYL6, N4BP2L1, NAB2, NAPRT, NAT9, NDN, NDP, NEDD9, NFIL3, NINJ1, NLGN2, NMB, NMT2, NNMT, NONO, NPR3, NPTX2, NPY1R, NPY5R, NQO1, NR4A1, NUDT10, NUPR1, OBSCN, OCIAD2, P3H1, P3H2, PALM2AKAP2, PAQR8, PCDH19, PCSK7, PDE12, PDE5A, PDK3, PDLIM7, PEMT, PFKM, PGAM1, PGF, PGM1, PGRMC1, PHACTR2, PHLDA1, PIGG, PILRB, PJA1, PKD1, PKIA, PKIG, PLA2G15, PLCXD3, PLD3, PLEKHH1, PLIN2, PLP2, PLS3, PLSCR4, PLXNB2, POLR2J2, PPARG, PPP1R13L, PPP1R14A, PRDX4, PRKCD, PRKX, PRNP, PROS1, PRSS23, PSAP, PSAT1, PSKH1, PSMB10, PSME2, PSTPIP2, PTGR3, PTHLH, PTK7, PTPRN, RAB24, RAB32, RAB39B, RAB9A, RAF1, RASIP1, RBP1, RELB, REP15, RGS3, RGS4, RHBDD2, RHOF, RHOJ, RHOU, RHOXF2B, RIT1, RNF141, RNF5, RORB, RP2, RRAS, RTL8A, RTL8C, RUNX2, S100A10, S100A11, S100A13, S100A16, S100A6, SAT1, SAT2, SBDS, SCARB1, SCD, SCPEP1, SELENOM, SEMA6A, SERPINA3, SERPINB1, SERPINE1, SFRP1, SGSM2, SH3BGRL3, SLC12A4, SLC25A28, SLC2A11, SLC38A1, SLC38A10, SLC38A2, SLC39A13, SLC39A8, SLC46A3, SLC47A1, SLC6A8, SMARCA1, SMPDL3A, SMTN, SNCA, SNX31, SORD, SPARC, SPATS2L, SPON2, SPRR2F, SREBF1, SRGN, SRPX, ST6GALNAC2, STAR, STAT2, STEAP2, SULT1C4, SYNGR1, SYNGR2, TAPBP, TBC1D4, TCEA3, TCEAL3, TCEAL4, TCEAL8, TCEAL9, TFPI, TGIF1, THBS1, TIMP1, TIMP3, TIPE3, TM4SF1, TM7SF2, TMEM120A, TMEM150C, TMEM17, TMEM45A, TMEM98, TMSB10, TNC, TNFRSF12A, TNFRSF6B, TNS3, TP53RK, TPM4, TPST1, TPST2, TRIM34, TRIM4, TSPAN31, TSPAN6, TST, TTYH3, TUBA1A, TUBB, TXLNA, TYMP, TYRO3, UBE2J1, UQCC6, VAMP5, VARS1, VASP, VCAN, VEGFA, VEGFB, VIM, WDR3, WDR6, WWTR1, YARS1, ZBED1, ZEB2, ZFP36L1, ZFTA, ZNF263, ZNF275, ZNF441, ZNF619, ZNF700, ZNF708
Column: pone.0241698.s003.xlsx-stage_specific_gene_lists_shann-gene_name
Caption: expressed in a single stage (427 GV, 3 MI and 7 MII specific genes) (**S3 Table**)  List of genes specifically expressed in each maturation stage.GV: Germinal Vesicle stage; MI: Metaphase I stage; MII: Metaphase II stage.(XLSX)  Click here for additional data file

Genes (14): CLOCK, EBF1, EGR1, ETS1, IRF1, MAX, NFKB1, NFYA, NPAS2, NR1H4, SMAD2, STAT3, YY1, ZBTB33
Column: pone.0241698.s007.docx-0-Transcription_Factor
Caption: and SP4. Next, we looked for transcription factor binding motifs in distal MII/MI DMRs (**S7 Table**)  Expressed TFs with binding motifs in DMRs.Related to Fig 3. Transcription factor (TF) motifs found in MII/MI differential methylated regions (DMRs).(DOCX)  Click here for additional data file

Paper: PMC7643955
